Paper: PMC11460327 (part 3 of 4)
Source: Rummagene, which extracts columns of genes from supplementary tables. Genes are given as human symbols even where the study used another organism, and not in the table's order.

Column: pr4c00606_si_006.xlsx-3-Ensembl_Gene_ID
Genes (552): A2M AAMDC AARS1 ABCE1 ABI3BP ACIN1 ACO1 ACSL3 ACTB ACTC1 ADH5 AFP AHCY AHNAK AHNAK2 AHSA1 AHSG ALB ALDOA AMOT ANKRD31 ANP32B ANP32E ANXA1 ANXA2 ANXA5 AP3B1 AP3D1 APEX1 APLP2 APOA1 APOC3 APRT ARCN1 ARF3 ARF4 ARFGAP1 ARGLU1 ARHGAP40 ARL3 ARL6IP4 ARPC2 ARPC4 ARR3 ASH1L ASS1 ATIC AZGP1 BCCIP BCLAF1 BGN BRD4 BRD9 C11orf58 C1orf35 C3 CALD1 CALR CAMK2B CAMKK2 CAP1 CAT CAVIN1 CBX3 CBX5 CCL20 CCN1 CCT2 CCT4 CCT5 CCT6A CCT7 CCT8 CD5L CDC37 CDC42 CDK13 CFAP100 CFL1 CKB CLIC2 CLINT1 CLTC CNN3 CNPY2 COL12A1 COL16A1 COL1A1 COL1A2 COL2A1 COL3A1 COL5A1 COL5A2 COL6A1 COL6A2 COPA COPB2 COPG1 COPS2 CORO1C CRMP1 CSDE1 CSRP1 CXCL1 CXCL3 CXCL5 CYB5R3 CYCS DARS1 DBNL DCN DDX17 DDX21 DDX23 DDX3X DDX46 DEK DHX15 DKC1 DSG1 DSP DSTN DYNC1H1 EBNA1BP2 ECHS1 ECM1 EDC3 EEA1 EEF1A1 EEF1G EEF2 EFEMP1 EFTUD2 EHD3 EIF2S3 EIF3A EIF3CL EIF3D EIF3J EIF4A1 EIF4B EIF5B ENO1 ENO3 ENPP2 EPB41L3 ERC2 ERO1A EXOSC10 F13A1 F2 FASN FBLN1 FBN1 FBN2 FEN1 FERMT2 FGA FHL2 FLG2 FLNA FLNB FLNC FN1 FNBP1L FSCN1 FSTL1 G3BP1 GAL GANAB GAPDH GARS1 GFPT1 GGH GIT2 GNA11 GNAI2 GNB1 GNB2 GPATCH8 GRIP2 GSN GSPT1 GSTM3 GSTP1 H1-0 H1-2 H1-3 H1-4 H1-5 H2AX H2BC12 HBD HBE1 HERC4 HINT1 HLA-A HMGA1 HMGA2 HMGB1 HMGB2 HNRNPA1 HNRNPA2B1 HNRNPA3 HNRNPC HNRNPDL HNRNPK HNRNPU HP1BP3 HPX HSP90AA1 HSP90AB1 HSP90B1 HSPA4L HSPA5 HSPA8 HSPA9 HSPE1 HSPH1 IDH1 IFI16 IGF2 IGF2BP3 IGFBP2 IL1B IL6 ILF3 IMPDH2 INF2 INHBA INS-IGF2 IQGAP1 IQGAP2 ITIH2 ITIH3 ITIH4 JMJD6 JPT2 JUP KIF23 KIF2B KIF5B KNG1 KPNA5 KPRP KRT1 KRT10 KRT14 KRT16 KRT17 KRT2 KRT4 KRT5 KRT6A KRT6B KRT77 KRT9 KYNU LARP7 LASP1 LDHB LGALS1 LIMS1 LMNA LORICRIN LOXL2 LRRC59 LTBP1 LTF LUC7L LUC7L2 LUC7L3 MAGOHB MAP1B MAP2K2 MAP4 MAPK1 MAPRE1 MATR3 MCCC1 MCM3 MED15 MMP1 MMP12 MMP2 MMP3 MRC2 MSN MT1G MTPN MYH9 MYL12B MYL6 MYO1B MYO1C NACA NAMPT NAP1L1 NEO1 NFKB2 NOLC1 NONO NPM1 NPM3 NQO1 NRP1 NUCKS1 NUCLEOLIN OGN OLA1 P4HA1 P4HB PABPC1 PAICS PAPSS2 PARK7 PARVA PC PCBP1 PCBP2 PCCA PCNA PCOLCE2 PDLIM5 PFKL PFN1 PGD PGK1 PGM3 PHGDH PKD1L2 PKM PLAT PLEC PLEK PLOD2 PNN PPA1 PPFIBP1 PPIA PPIB PPIE PPIF PPIG PPP1CA PPP1R7 PPP2R1A PRDX1 PRKAR1A PRNP PRP4K PRPF38A PRPF38B PRPF40A PRRC1 PSAP PSG4 PSMA3 PSMC2 PSMC5 PSMC6 PSMD11 PSMD2 PSMD3 PSMD6 PTGES3 QSOX1 RAB10 RAB1A RAB3B RAB7A RACK1 RAI14 RALA RAN RANBP1 RANBP6 RAP1B RASGRP1 RBBP6 RBM39 RBMX RBP4 RECQL REXO2 RHOA RNF123 RNPS1 RP9 RPA3 RPL10 RPL13 RPL13A RPL14 RPL15 RPL18 RPL18A RPL19 RPL21 RPL22 RPL23A RPL24 RPL27A RPL28 RPL29 RPL3 RPL31 RPL32 RPL36 RPL38 RPL4 RPL5 RPL6 RPL7 RPL8 RPL9 RPLP0 RPLP1 RPLP2 RPN1 RPN2 RPS11 RPS13 RPS14 RPS15A RPS16 RPS2 RPS20 RPS23 RPS24 RPS26 RPS27A RPS3 RPS3A RPS4Y1 RPS6 RPS7 RPS8 RRAS2 RRBP1 RSRC1 RSRC2 RTRAF S100A11 S100A7 S100A8 S100A9 SAR1A SBSN SCRN1 SEPTIN2 SERBP1 SERPINB2 SERPINB3 SERPINC1 SERPINE1 SERPINE2 SERPINH1 SETSIP SFPQ SHTN1 SLC25A5 SLC38A2 SLITRK6 SMS SND1 SNRNP200 SNRNP70 SNRPB SNRPD1 SNRPD2 SNRPE SNX6 SOD2 SP100 SPP2 SPRR1A SREK1 SRPRA SRRM1 SRRM2 SRSF1 SRSF10 SRSF11 SRSF2 SRSF3 SRSF4 SRSF6 SRSF7 SRSF9 SSB SSRP1 STAT2 STC1 STIP1 STK25 STMN1 STRAP SUB1 SYMPK SYNCRIP SYTL4 TAGLN2 TARS1 TCOF1 TCP1 TF TFPI TFPI2 TGFBI THBS1 THBS2 THRAP3 TIMP2 TLN1 TMED10 TMED2 TMOD2 TMOD3 TNFAIP6 TOP1 TOP2A TPI1 TRA2A TRA2B TRIM23 TSGA13 TSPO TUBA1B TUBA1C TUBB4B TUBB6 TXN U2AF1 U2AF2 U2SURP UBA1 UBAP2L VCP VDAC2 VEGFC VIM VTN WDR1 XPNPEP1 XPO1 XRCC5 XRCC6 YARS1 YWHAB ZCCHC17 ZRANB2

Column: pr4c00606_si_006.xlsx-3-Gene_Symbol
Genes (582): A2M AAMDC AARS1 ABCE1 ABCF1 ABI3BP ACACA ACIN1 ACO1 ACSL3 ACTB ACTC1 ACTN4 ADH5 AFP AHCY AHNAK AHNAK2 AHSA1 AHSG ALB ALDOA AMOT ANKRD31 ANP32B ANP32E ANXA1 ANXA2 ANXA5 AP3B1 AP3D1 APEX1 APLP2 APOA1 APOC3 APRT ARCN1 ARF3 ARF4 ARFGAP1 ARGLU1 ARHGAP40 ARL3 ARL6IP4 ARPC2 ARPC4 ARR3 ASH1L ASS1 ATIC AZGP1 B2M BCCIP BCLAF1 BGN BRD4 BRD9 C1orf35 C3 CALD1 CALR CAMK2B CAMKK2 CAP1 CAT CAVIN1 CBX3 CBX5 CCL20 CCN1 CCT2 CCT4 CCT5 CCT6A CCT7 CCT8 CD5L CDC37 CDC42 CDK13 CFAP100 CFL1 CKB CLIC1 CLIC2 CLINT1 CLTC CNN3 CNPY2 COL12A1 COL16A1 COL1A1 COL1A2 COL2A1 COL3A1 COL5A1 COL5A2 COL6A1 COL6A2 COPA COPB2 COPG1 COPS2 CORO1C CRMP1 CSDE1 CSNK2B CSRP1 CTSB CXCL1 CXCL3 CXCL5 CYB5R3 CYCS DARS1 DBNL DCN DDX17 DDX21 DDX23 DDX39B DDX3X DDX46 DEK DHX15 DKC1 DSG1 DSP DSTN DYNC1H1 EBNA1BP2 ECHS1 ECM1 EDC3 EEA1 EEF1A1 EEF1B2 EEF1D EEF1G EEF2 EFEMP1 EFTUD2 EHD3 EIF2S3 EIF3A EIF3CL EIF3D EIF3J EIF4A1 EIF4B EIF5A EIF5B ENO1 ENO3 ENPP2 EPB41L3 ERC2 ERO1A EXOSC10 F13A1 F2 FASN FBLN1 FBN1 FBN2 FEN1 FERMT2 FGA FHL2 FLG2 FLNA FLNB FLNC FN1 FNBP1L FSCN1 FSTL1 G3BP1 GAL GANAB GAPDH GARS1 GART GFPT1 GGH GIT2 GNA11 GNAI2 GNB1 GNB2 GNL1 GPATCH8 GREM1 GRIP2 GSN GSPT1 GSTM3 GSTP1 H1-0 H1-2 H1-3 H1-4 H1-5 H2AX H2BC12 HBD HBE1 HERC4 HINT1 HLA-A HMGA1 HMGA2 HMGB1 HMGB2 HNRNPA1 HNRNPA2B1 HNRNPA3 HNRNPC HNRNPDL HNRNPH1 HNRNPK HNRNPL HNRNPR HNRNPU HP1BP3 HPX HSP90AA1 HSP90AB1 HSP90B1 HSPA1B HSPA4L HSPA5 HSPA8 HSPA9 HSPE1 HSPH1 IDH1 IFI16 IGF2 IGF2BP3 IGFBP2 IL1B IL6 ILF3 IMPDH2 INF2 INHBA INS-IGF2 IQGAP1 IQGAP2 ITIH2 ITIH3 ITIH4 JMJD6 JPT2 JUP KIF23 KIF2B KIF5B KNG1 KPNA5 KPRP KRT1 KRT10 KRT14 KRT16 KRT17 KRT2 KRT4 KRT5 KRT6A KRT6B KRT77 KRT9 KYNU LARP7 LASP1 LDHA LDHB LGALS1 LIMS1 LMNA LORICRIN LOXL2 LRRC59 LTBP1 LTF LUC7L LUC7L2 LUC7L3 MAGOHB MAP1B MAP2K2 MAP4 MAPK1 MAPRE1 MATR3 MCCC1 MCM3 MED15 MMP1 MMP12 MMP2 MMP3 MRC2 MSN MT1G MTPN MYH9 MYL12B MYL6 MYO1B MYO1C NACA NAMPT NAP1L1 NAP1L4 NEO1 NFKB2 NOLC1 NONO NPM1 NPM3 NQO1 NRP1 NUCKS1 NUCLEOLIN OGN OLA1 P4HA1 P4HB PABPC1 PAICS PAPSS2 PARK7 PARVA PC PCBP1 PCBP2 PCCA PCNA PCOLCE2 PDLIM5 PFKL PFN1 PGD PGK1 PGM3 PHGDH PKD1L2 PKM PLAT PLEC PLEK PLOD2 PNN PPA1 PPFIBP1 PPIA PPIB PPIE PPIF PPIG PPP1CA PPP1R7 PPP2R1A PRDX1 PRKAR1A PRNP PRP4K PRPF38A PRPF38B PRPF40A PRRC1 PSAP PSG4 PSMA3 PSMC2 PSMC4 PSMC5 PSMC6 PSMD11 PSMD2 PSMD3 PSMD6 PTGES3 QSOX1 RAB10 RAB1A RAB3B RAB7A RACK1 RAI14 RALA RAN RANBP1 RANBP6 RAP1B RASGRP1 RBBP6 RBM39 RBMX RBP4 RECQL REXO2 RHOA RNF123 RNH1 RNPS1 RP9 RPA3 RPL10 RPL13 RPL13A RPL14 RPL15 RPL18 RPL18A RPL19 RPL21 RPL22 RPL23A RPL24 RPL27A RPL28 RPL29 RPL3 RPL31 RPL32 RPL36 RPL38 RPL4 RPL5 RPL6 RPL7 RPL7A RPL8 RPLP0 RPLP1 RPLP2 RPN1 RPN2 RPS11 RPS13 RPS14 RPS15A RPS16 RPS17 RPS18 RPS2 RPS20 RPS23 RPS24 RPS26 RPS27A RPS3 RPS3A RPS4Y1 RPS6 RPS7 RPS8 RPS9 RRAS2 RRBP1 RSRC1 RSRC2 RTRAF S100A11 S100A7 S100A8 S100A9 SAR1A SBSN SCRN1 SEPTIN2 SERBP1 SERPINB2 SERPINB3 SERPINC1 SERPINE1 SERPINE2 SERPINF2 SERPINH1 SETSIP SFPQ SHTN1 SLC25A5 SLC38A2 SLITRK6 SMS SND1 SNRNP200 SNRNP70 SNRPB SNRPD1 SNRPD2 SNRPE SNX6 SOD2 SP100 SPP2 SPRR1A SREK1 SRPRA SRRM1 SRRM2 SRSF1 SRSF10 SRSF11 SRSF2 SRSF3 SRSF4 SRSF6 SRSF7 SRSF9 SSB SSRP1 STAT2 STC1 STIP1 STK25 STMN1 STRAP SUB1 SURF4 SYMPK SYNCRIP SYNRG SYTL4 TAGLN2 TARS1 TCOF1 TCP1 TF TFPI TFPI2 TGFBI THBS1 THBS2 THRAP3 TIMP2 TLN1 TMED10 TMED2 TMOD2 TMOD3 TNFAIP6 TOP1 TOP2A TPI1 TRA2A TRA2B TRIM23 TSGA13 TSPO TUBA1B TUBA1C TUBB TUBB4B TUBB6 TXN U2AF1 U2AF2 U2SURP UBA1 UBAP2L VARS1 VCP VDAC2 VEGFC VIM VTN WDR1 XPNPEP1 XPO1 XRCC5 XRCC6 YARS1 YWHAB ZCCHC17 ZRANB2 ZYX

Column: pr4c00606_si_007.xlsx-1-CRAPome_analysis_of_hits; pr4c00606_si_007.xlsx-1-All_data_summarized
Genes (280): A1BG A2M ACBD3 ACP1 ACTC1 ACTR1B ADISSP AGRN AHCYL2 AKR1A1 ANKFY1 AP2A1 AP2B1 AP2M1 APOB ARF3 ARPC4 ASMTL ATG3 ATP6V1A B3GAT3 BCCIP BIRC6 BRCC3 BZW2 C1QA C1R C1RL C3 C4A C4BPA C5 CAMK2D CAND1 CAND2 CAPN2 CARM1 CD19 CDK4 CFH CHD4 CHERP CKAP5 CLEC11A CLPP CLUH COPS2 COPS3 CPB2 CPE CPT2 CRTAC1 CRYM CTBP1 CTIF CTSC CTSG CUL2 CUL4B DBR1 DCHS1 DCPH1 DDB1 DICER1 DIS3 DNHD1 DPP9 DYNLT1 EIF2B4 EIF3CL EIF3G EIF4G3 ENO3 F10 F13A1 F2 F9 FARP1 FAT1 FBXL18 FERMT2 FETUB FREM2 FTO GDF11 GDI1 GET4 GMPPA GNL1 GORASP2 GPX1 GPX3 GYG1 HIP1R HNRNPA1L3 HOMER1 HPR HPRT1 HPSE HRG HSD17B10 HSD17B4 HSPA1L HSPA6 HSPA9 HSPD1 HSPG2 HTT ICE1 IDE IDH2 IDI1 IGF2R IGFALS IGL ILF2 ILF3 INHBE IPO11 IPO9 ITPA KPNA4 KRT16 KRT17 KRT6A KRT6B LAMA5 LAMB2 LAMC1 LAP3 LDHA LDHB LIPG LPL LRP1 LRTM3 LYPLAL1 MAP2K1 MAP3K4 MAP3K7 MCMBP MCTS2 ME2 MED30 METAP2 MMP11 MMP2 MMRN1 MOV10 MST1 MYO18B NAE1 NDRG3 NELL1 NELL2 NID2 NIT1 NLRC3 NOTCH3 NRDC NUFIP2 OAF OGA OLFML2A OTUB1 PAFAH1B1 PAPLN PAPOLA PCBP3 PCDH20 PCYT2 PDXK PF4V1 PFKL PGLYRP2 PIK3R4 PLCG1 PLG PMPCB POLR3C POTEE PPBP PRDX4 PRF1 PRMT3 PROS1 PSAP PSMD6 PSME3 PTPN11 PTPN23 PZP QDPR QSOX1 QTRT2 RAB15 RAB1B RAB8A RABGGTA RAC2 RANBP6 RAP1GDS1 RHOB RMND5A RNASEH2A RPAP1 RPL10A RPL15 RPL19 RPL23A RPL4 RPL7A RPSA2 SAFB2 SAR1B SART1 SCFD1 SCRN1 SCUBE3 SDF4 SEC24D SELENOP SEMA3A SEMA3D SEPTIN11 SEPTIN8 SERPINA1 SERPINA5 SERPINC1 SERPIND1 SFRP1 SLIT2 SMOC1 SMS SMU1 SNRPB SORD SRPK1 STC1 STC2 STRN3 SUGT1 SULT1A1 SUPT5H SYTL4 TAB1 TALDO1 TCERG1 TFPI2 TGFBI THBS1 TIMP1 TIMP3 TLE4 TNPO3 TOP1 TPP1 TPP2 TSKU TTC38 TTC5 TTN TTR TUBA1B TUBA4A TUBB1 TUBB8 TXNDC16 TXNL1 UAP1 UBA3 UCHL3 UCHL5 VTA1 WDR12 XPO4 XPOT YBX1 YWHAB ZWILCH

Column: pr4c00606_si_007.xlsx-1-Unnamed_1
Genes (277): A1BG A2M ACBD3 ACP1 ACTC1 ACTR1B AGRN AHCYL2 AKR1A1 ANKFY1 AP2A1 AP2B1 AP2M1 APOB ARF3 ARPC4 ASMTL ATG3 ATP6V1A B3GAT3 BCCIP BIRC6 BRCC3 BZW2 C1QA C1R C1RL C3 C4A C4BPA C5 CAMK2D CAND1 CAND2 CAPN2 CARM1 CD19 CDK4 CFH CHD4 CHERP CKAP5 CLEC11A CLPP CLUH COPS2 COPS3 CPB2 CPE CPT2 CRTAC1 CRYM CTBP1 CTIF CTSC CTSG CUL2 CUL4B DBR1 DCHS1 DCPH1 DDB1 DICER1 DIS3 DNHD1 DPP9 DYNLT1 EIF2B4 EIF3CL EIF3G EIF4G3 ENO3 F10 F13A1 F2 F9 FARP1 FAT1 FBXL18 FERMT2 FETUB FREM2 FTO GDF11 GDI1 GET4 GMPPA GNL1 GORASP2 GPX1 GPX3 GYG1 HIP1R HNRNPA1L3 HOMER1 HPR HPRT1 HPSE HRG HSD17B10 HSD17B4 HSPA1L HSPA6 HSPA9 HSPD1 HSPG2 HTT ICE1 IDE IDH2 IDI1 IGF2R IGFALS IGL ILF2 ILF3 INHBE IPO11 IPO9 ITPA KPNA4 KRT16 KRT17 KRT6A KRT6B LAMA5 LAMB2 LAMC1 LAP3 LDHA LDHB LIPG LPL LRP1 LRTM3 LYPLAL1 MAP2K1 MAP3K4 MAP3K7 MCMBP MCTS2 ME2 MED30 METAP2 MMP11 MMP2 MMRN1 MOV10 MST1 MYO18B NAE1 NDRG3 NELL1 NELL2 NID2 NIT1 NLRC3 NOTCH3 NRDC NUFIP2 OAF OGA OLFML2A OTUB1 PAFAH1B1 PAPLN PAPOLA PCBP3 PCDH20 PCYT2 PDXK PF4V1 PFKL PGLYRP2 PIK3R4 PLCG1 PLG PMPCB POLR3C POTEE PPBP PRDX4 PRF1 PRMT3 PROS1 PSAP PSMD6 PSME3 PTPN11 PTPN23 PZP QDPR QSOX1 QTRT2 RAB15 RAB1B RAB8A RABGGTA RAC2 RANBP6 RAP1GDS1 RHOB RMND5A RNASEH2A RPAP1 RPL10A RPL15 RPL19 RPL23A RPL4 RPL7A RPSA SAFB2 SAR1B SART1 SCFD1 SCRN1 SCUBE3 SDF4 SEC24D SELENOP SEMA3A SEMA3D SERPINA1 SERPINA5 SERPINC1 SERPIND1 SFRP1 SLIT2 SMOC1 SMS SMU1 SNRPB SORD SRPK1 STC1 STC2 STRN3 SUGT1 SULT1A1 SUPT5H SYTL4 TAB1 TALDO1 TCERG1 TFPI2 TGFBI THBS1 TIMP1 TIMP3 TLE4 TNPO3 TOP1 TPP1 TPP2 TSKU TTC38 TTC5 TTN TTR TUBA1B TUBA4A TUBB1 TUBB8 TXNDC16 TXNL1 UAP1 UBA3 UCHL3 UCHL5 VTA1 WDR12 XPO4 XPOT YBX1 YWHAB ZWILCH

Column: pr4c00606_si_007.xlsx-1-Unnamed_2
Genes (275): A1BG A2M ACBD3 ACP1 ACTC1 ACTR1B AGRN AHCYL2 AKR1A1 ANKFY1 AP2A1 AP2B1 AP2M1 APOB ARF3 ARPC4 ASMTL ATG3 ATP6V1A B3GAT3 BCCIP BIRC6 BRCC3 BZW2 C1QA C1R C1RL C3 C4A C4BPA C5 CAMK2D CAND1 CAND2 CAPN2 CARM1 CD19 CDK4 CFH CHD4 CHERP CKAP5 CLEC11A CLPP CLUH COPS2 COPS3 CPB2 CPE CPT2 CRTAC1 CRYM CTBP1 CTIF CTSC CTSG CUL2 CUL4B DBR1 DCHS1 DCPH1 DDB1 DICER1 DIS3 DNHD1 DPP9 DYNLT1 EIF2B4 EIF3CL EIF3G EIF4G3 ENO3 F10 F13A1 F2 F9 FARP1 FAT1 FBXL18 FERMT2 FETUB FREM2 FTO GDF11 GDI1 GET4 GMPPA GNL1 GORASP2 GPX1 GPX3 GYG1 HIP1R HOMER1 HPR HPRT1 HPSE HRG HSD17B10 HSD17B4 HSPA1L HSPA6 HSPA9 HSPD1 HSPG2 HTT ICE1 IDE IDH2 IDI1 IGF2R IGFALS IGL ILF2 ILF3 INHBE IPO11 IPO9 ITPA KPNA4 KRT16 KRT17 KRT6A KRT6B LAMA5 LAMB2 LAMC1 LAP3 LDHA LDHB LIPG LPL LRP1 LRTM3 LYPLAL1 MAP2K1 MAP3K4 MAP3K7 MCMBP ME2 MED30 METAP2 MMP11 MMP2 MMRN1 MOV10 MST1 MYO18B NAE1 NDRG3 NELL1 NELL2 NID2 NIT1 NLRC3 NOTCH3 NRDC NUFIP2 OAF OGA OLFML2A OTUB1 PAFAH1B1 PAPLN PAPOLA PCBP3 PCDH20 PCYT2 PDXK PF4V1 PFKL PGLYRP2 PIK3R4 PLCG1 PLG PMPCB POLR3C POTEE PPBP PRDX4 PRF1 PRMT3 PROS1 PSAP PSMD6 PSME3 PTPN11 PTPN23 PZP QDPR QSOX1 QTRT2 RAB15 RAB1B RAB8A RABGGTA RAC2 RANBP6 RAP1GDS1 RHOB RMND5A RNASEH2A RPAP1 RPL10A RPL15 RPL19 RPL23A RPL4 RPL7A RPSA SAFB2 SAR1B SART1 SCFD1 SCRN1 SCUBE3 SDF4 SEC24D SELENOP SEMA3A SEMA3D SERPINA1 SERPINA5 SERPINC1 SERPIND1 SFRP1 SLIT2 SMOC1 SMS SMU1 SNRPB SORD SRPK1 STC1 STC2 STRN3 SUGT1 SULT1A1 SUPT5H SYTL4 TAB1 TALDO1 TCERG1 TFPI2 TGFBI THBS1 TIMP1 TIMP3 TLE4 TNPO3 TOP1 TPP1 TPP2 TSKU TTC38 TTC5 TTN TTR TUBA1B TUBA4A TUBB1 TUBB8 TXNDC16 TXNL1 UAP1 UBA3 UCHL3 UCHL5 VTA1 WDR12 XPO4 XPOT YBX1 YWHAB ZWILCH

Column: pr4c00606_si_007.xlsx-1-Filtered_data_summarized
Genes (204): A1BG A2M ACP1 ADISSP AGRN AHCYL2 AKR1A1 ANKFY1 AP2A1 AP2M1 APOB ASMTL ATG3 B3GAT3 BIRC6 BRCC3 BZW2 C1QA C1R C1RL C3 C4A C4BPA C5 CAMK2D CAND2 CAPN2 CARM1 CD19 CFH CLEC11A CLPP CLUH COPS2 CPB2 CPE CPT2 CRTAC1 CRYM CTBP1 CTIF CTSC CTSG CUL2 DBR1 DCHS1 DCPH1 DICER1 DNHD1 DPP9 DYNLT1 EIF2B4 F10 F13A1 F2 F9 FARP1 FAT1 FBXL18 FERMT2 FETUB FREM2 FTO GDF11 GET4 GMPPA GNL1 GORASP2 GPX1 GPX3 GYG1 HIP1R HNRNPA1L3 HOMER1 HPR HPSE HRG HSPG2 HTT ICE1 IDE IDH2 IDI1 IGF2R IGFALS IGL INHBE IPO11 ITPA LAMA5 LAMB2 LAMC1 LAP3 LIPG LPL LRP1 LRTM3 LYPLAL1 MAP2K1 MAP3K4 MAP3K7 MCMBP MCTS2 ME2 MED30 METAP2 MMP11 MMP2 MMRN1 MOV10 MST1 MYO18B NAE1 NDRG3 NELL1 NELL2 NID2 NIT1 NLRC3 NOTCH3 NRDC OAF OGA OLFML2A OTUB1 PAFAH1B1 PAPLN PCDH20 PCYT2 PDXK PF4V1 PGLYRP2 PIK3R4 PLCG1 PLG POLR3C PPBP PRF1 PRMT3 PROS1 PSAP PTPN23 PZP QDPR QSOX1 QTRT2 RABGGTA RAC2 RANBP6 RAP1GDS1 RHOB RMND5A RNASEH2A RPAP1 SAR1B SCFD1 SCRN1 SCUBE3 SDF4 SEC24D SELENOP SEMA3A SEMA3D SEPTIN8 SERPINA1 SERPINA5 SERPINC1 SERPIND1 SFRP1 SLIT2 SMOC1 SMS SMU1 SORD STC1 STC2 STRN3 SULT1A1 SYTL4 TAB1 TALDO1 TFPI2 TGFBI THBS1 TIMP1 TIMP3 TLE4 TNPO3 TPP1 TPP2 TSKU TTC38 TTC5 TTN TTR TXNDC16 UAP1 UBA3 UCHL3 UCHL5 VTA1 WDR12 XPO4 ZWILCH

Column: pr4c00606_si_007.xlsx-1-Hits_at_least_n_2_in_a_single_orientation
Genes (21): CAPN2 CLEC11A COPS2 CTSG CUL2 FBXL18 HSPG2 INHBE IPO11 LYPLAL1 MMP2 PAPLN PDXK PZP SEPTIN8 SERPINC1 SFRP1 SMS STC2 TFPI2 UAP1

Column: pr4c00606_si_007.xlsx-2-Gene_Names
Genes (1507): A1BG A2M A4GALT AARS1 ABCE1 ABCF1 ABCF2 ABHD14B ABI1 ABRAXAS2 ACAA2 ACACA ACAT1 ACAT2 ACBD3 ACLY ACO2 ACOT7 ACP1 ACTB ACTBL2 ACTC1 ACTG1 ACTL6A ACTR1A ACTR1B ACTR2 ACTR3 ADAMDEC1 ADAMTS1 ADAMTSL3 ADAR ADD1 ADGRE5 ADGRL2 ADH5 ADIPOQ ADISSP ADK ADRM1 ADSL ADSS2 AFDN AGL AGO2 AGRN AGT AHCY AHCYL2 AHNAK AHSA1 AHSG AIFM1 AIMP1 AIMP2 AKR1A1 AKR1B1 AKR7A2 ALB ALDH18A1 ALDH1A2 ALDH7A1 ALDH9A1 AMBP AMOT AMOTL1 AMPD2 ANGPTL6 ANK3 ANKFY1 ANKRD28 ANKRD35 ANKRD40 AP1B1 AP1G1 AP2A1 AP2B1 AP2M1 AP3B1 AP3D1 AP3M1 AP3S1 APCS APEX1 API5 APOA1 APOA2 APOA4 APOB APOC2 APOC3 APOD APOE APOF APOH APOL1 APP APPL1 APRT AQR ARCN1 ARF1 ARF3 ARF4 ARF5 ARFIP1 ARHGAP17 ARHGDIA ARHGEF1 ARHGEF7 ARID1A ARID1B ARIH2 ARL2 ARMC6 ARMC8 ARPC1B ARPC2 ARPC3 ARPC4 ARRB1 ASCC2 ASH2L ASMTL ASNS ASPSCR1 ATG3 ATIC ATP6V1A ATP6V1H ATXN10 ATXN2 ATXN2L B2M B3GAT3 B4GALT4 BABAM2 BAG3 BAG6 BAIAP2L1 BCAT2 BCCIP BCLAF1 BIRC6 BLVRA BLVRB BOP1 BRCA2 BRCC3 BRD4 BUB3 BYSL BZW1 BZW2 C17orf75 C1QA C1R C1RL C1S C3 C4A C4BPA C5 C6 C7 C8A C9 CACTIN CACYBP CAD CAMK2D CAND1 CAND2 CAPN2 CAPZB CARHSP1 CARM1 CASTOR2 CBL CBR1 CBS CCAR1 CCAR2 CCDC192 CCDC50 CCDC6 CCN2 CCNT1 CCT2 CCT3 CCT4 CCT5 CCT6A CCT7 CCT8 CD14 CD19 CD5L CDC37 CDC40 CDC42 CDC5L CDH1 CDK1 CDK3 CDK4 CDK5RAP3 CEP170 CETP CFB CFH CFHR1 CFI CFL1 CHAF1B CHD4 CHERP CHGA CHGB CHML CHORDC1 CHRDL1 CHST12 CHST14 CIAO1 CILP2 CKAP5 CKB CLEC11A CLEC16A CLEC3B CLIC1 CLIC4 CLIC6 CLNS1A CLPP CLSTN1 CLSTN3 CLTC CLU CLUH CMAS CMTR1 CNN3 CNOT1 COG3 COL2A1 COLEC10 COLGALT1 COPA COPB1 COPB2 COPE COPG1 COPG2 COPS2 COPS3 COPS4 COPS5 COPZ1 CORO1A CORO1B CORO1C CORO7 CP CPB2 CPE CPN2 CPNE1 CPSF1 CPSF2 CPSF3 CPSF4 CPSF6 CPT2 CPXM1 CRLF1 CRLF3 CRTAC1 CRYM CRYZ CS CSDE1 CSE1L CSK CSTF2 CTBP1 CTBP2 CTIF CTNNB1 CTPS1 CTPS2 CTSC CTSG CUL2 CUL4B CWF19L1 CYFIP1 CYFIP2 DARS1 DAZAP1 DBH DBN1 DBNL DBR1 DCAF1 DCHS1 DCPH1 DCTN1 DCTN5 DCXR DDB1 DDI2 DDX1 DDX17 DDX19A DDX39B DDX3X DDX42 DDX46 DDX5 DDX6 DEK DHRS11 DHX15 DHX36 DHX9 DIAPH1 DIAPH2 DICER1 DIS3 DKC1 DNAAF5 DNAJA1 DNAJA2 DNAJB1 DNAJC10 DNAJC13 DNAJC7 DNM1L DNM2 DNPH1 DOCK11 DOCK7 DPP9 DPYSL2 DPYSL3 DPYSL5 DRG1 DRG2 DSP DSTN DYNC1H1 DYNC1I2 DYNC1LI1 DYNC1LI2 DYNC2H1 DYNLL1 DYNLT1 ECHS1 ECM1 ECPAS EDC3 EEF1A1 EEF1A2 EEF1B2 EEF1D EEF1G EEF2 EFEMP1 EFL1 EFTUD2 EGFL7 EGFLAM EGLN1 EHD1 EIF2AK2 EIF2B1 EIF2B3 EIF2B4 EIF2S1 EIF2S2 EIF2S3 EIF3A EIF3B EIF3C EIF3CL EIF3D EIF3E EIF3F EIF3H EIF3I EIF3J EIF3K EIF3L EIF3M EIF4A1 EIF4A2 EIF4A3 EIF4E EIF4G1 EIF4G2 EIF4G3 EIF5 EIF5A EIF5B EIF6 ELAC2 ELAVL1 ELOB ELOC ELP1 ELP2 ELP3 EMG1 EMILIN3 EML4 ENAH ENO1 ENO3 EPB41L2 EPPK1 EPRS1 ERO1A ERP44 ESD ETF1 EXOSC10 EXOSC3 EXOSC4 EXOSC5 EXOSC6 EZR F10 F11 F12 F13A1 F13B F2 F5 F9 FAM114A2 FAM120A FARP1 FARSA FARSB FASN FAT1 FBL FBLN1 FBN1 FBN2 FBXL18 FBXO22 FCN3 FDFT1 FDPS FEN1 FERMT2 FETUB FGA FGB FGG FHL1 FKBP4 FKBP5 FLII FLNA FLNB FLNC FN1 FN3KRP FNDC1 FRAS1 FREM2 FRY FSCN1 FSD1 FTO FUCA2 FYCO1 G3BP1 G3BP2 G6PD GABBR2 GAL3ST1 GALK1 GALNT16 GAMT GAN GANAB GAPDH GAPVD1 GARS1 GART GASK1B GBA1 GBE1 GC GCN1 GDF11 GDI1 GEMIN5 GET3 GET4 GFPT1 GFPT2 GFUS GIT1 GLA GLMN GLO1 GLRX3 GLUL GMDS GMPPA GMPPB GMPS GNAS GNB1 GNL1 GNPNAT1 GOLGA3 GOLPH3 GORASP2 GP5 GPATCH11 GPCPD1 GPD1L GPHN GPN2 GPN3 GPS1 GPX1 GPX3 GRHPR GRN GRWD1 GSK3A GSK3B GSN GSPT1 GSTM2 GSTM3 GSTO1 GSTP1 GTF2A1 GTF2A2 GTF3C4 GTPBP1 GYG1 GYS1 H2BC1 HABP2 HADH HAT1 HBB HCFC1 HDAC1 HDAC2 HDAC6 HDLBP HEATR3 HECTD1 HECTD3 HGFAC HINT1 HIP1R HK2 HLA-A HLA-C HMGCS1 HNRNPA0 HNRNPA1 HNRNPA1L3 HNRNPA2B1 HNRNPA3 HNRNPAB HNRNPC HNRNPD HNRNPDL HNRNPF HNRNPH1 HNRNPK HNRNPL HNRNPM HNRNPR HNRNPU HNRNPUL1 HNRNPUL2 HP HPR HPRT1 HPSE HPX HRC HRG HSD17B10 HSD17B4 HSP90AA1 HSP90AB1 HSP90B1 HSPA1B HSPA1L HSPA2 HSPA4 HSPA4L HSPA5 HSPA6 HSPA8 HSPA9 HSPBP1 HSPD1 HSPG2 HSPH1 HTT HUWE1 HYOU1 IARS1 IARS2 IDE IDH2 IDH3A IDH3B IDI1 IGF2BP1 IGF2BP2 IGF2BP3 IGF2R IGFALS IGFBP2 IGFBP3 IGFBPL1 ILF2 ILF3 ILKAP IMPA1 INHBE IPO11 IPO4 IPO5 IPO7 IPO8 IPO9 IQGAP1 IRGQ ISOC2 ITIH1 ITIH2 ITIH3 ITIH4 ITIH5 ITPA JUP KARS1 KDM1A KHDRBS1 KHSRP KIAA0319L KIF5B KIF5C KIFBP KLC1 KLC2 KLC4 KLKB1 KNG1 KNTC1 KPNA1 KPNA2 KPNA3 KPNA4 KPNA6 KPNB1 KRT1 KRT10 KRT14 KRT15 KRT16 KRT2 KRT31 KRT5 KRT75 KRT77 KRT82 KRT83 KRT85 KRT9 L3HYPDH LAMA1 LAMA5 LAMB1 LAMB2 LAMC1 LAMC2 LANCL1 LANCL2 LAP3 LARP1 LARS1 LBP LDHA LDHB LEFTY2 LGALS3BP LIG1 LIMA1 LIN28B LIPG LLGL1 LMNB1 LMO7 LOC102723407 LOC102724971 LOXL2 LPA LPL LRBA LRP1 LRPAP1 LRRC40 LRRC47 LRTM3 LSM12 LTBP1 LTBP3 LTBP4 LTF LUC7L2 LUC7L3 LYPLA1 LYPLA2 LYPLAL1 MAEA MAGOHB MALSU1 MAN1A1 MAN1A2 MAP1S MAP2K1 MAP2K2 MAP3K4 MAP3K7 MAP7 MAPK1 MAPK3 MAPK9 MAPRE1 MAPRE2 MAPT MARS1 MAT2A MATN2 MATR3 MBD3 MBTPS1 MCM2 MCM3 MCM4 MCM5 MCM6 MCM7 MCMBP MCTS1 MCTS2 MDC1 MDH2 ME2 MECP2 MED15 MED30 MEMO1 METAP1 METAP2 METRNL METTL1 MID1 MIF MIOS MMP1 MMP11 MMP12 MMP13 MMP2 MMRN1 MMS19 MOB4 MON2 MOV10 MPG MPI MPST MRC2 MRI1 MRPS27 MSH2 MSI2 MST1 MSTO1 MTA1 MTA2 MTAP MTHFD1 MTHFR MTR MTREX MTX2 MVD MYH10 MYH14 MYH9 MYL6B MYO18A MYO18B MYO19 MYO1B MYO6 NAA10 NAA15 NAA50 NAE1 NAGK NAMPT NANS NAP1L1 NAPB NARS1 NASP NCAPD2 NCAPG NCBP1 NCDN NCKAP1 NDRG1 NDRG3 NEK9 NELFB NELL1 NELL2 NEU1 NGLY1 NHLRC2 NIBAN1 NIBAN2 NID1 NID2 NIP7 NIPBL NIT1 NIT2 NLE1 NME1 NME4 NMT1 NONO NOP2 NOTCH1 NOTCH2 NOTCH3 NPEPPS NPLOC4 NPM1 NPNT NRAS NRBP1 NRDC NSF NSRP1 NSUN2 NT5C NT5C2 NT5DC1 NTMT1 NTS NUDCD1 NUDT16 NUDT21 NUFIP2 NUP37 NUP43 NUP93 NUTF2 NXN OAF OGA OLA1 OLFML2A OPA1 OSBPL10 OSBPL11 OSBPL9 OTUB1 OTUD4 OTULIN OXSR1 PA2G4 PAAF1 PABPC1 PABPC4 PAFAH1B1 PAFAH1B2 PAFAH1B3 PAICS PALLD PAN2 PANK4 PAPLN PAPOLA PAPSS1 PARP1 PBDC1 PCBP1 PCBP2 PCBP3 PCCA PCDH20 PCDH7 PCID2 PCMT1 PCNA PCOLCE PCOLCE2 PCSK5 PCSK6 PCSK9 PCYT2 PDCD6IP PDCL3 PDGFB PDGFC PDIA3 PDIA4 PDLIM1 PDLIM5 PDXK PF4 PF4V1 PFAS PFKL PFKM PFKP PFN1 PFN2 PGAM1 PGD PGK1 PGLYRP2 PGM1 PGM3 PHF5A PHGDH PHKA1 PHKB PHPT1 PI4KB PICALM PIK3C3 PIK3R4 PIN1 PITRM1 PKM PLAA PLAT PLAU PLCG1 PLCH1 PLG PLOD1 PLRG1 PLS1 PLTP PM20D2 PMM2 PMPCA PMPCB PNO1 POLR1A POLR1B POLR2H POLR3B POLR3C PON1 POP1 POTEE PPA1 PPA2 PPAT PPBP PPEF1 PPIA PPID PPIH PPM1B PPM1F PPM1G PPP1CA PPP1CB PPP1CC PPP1R10 PPP1R12A PPP1R13B PPP2CA PPP2R1A PPP2R2A PPP4C PPP4R2 PPP4R3A PPP5C PPP6C PPP6R3 PRDX1 PRDX2 PRDX4 PRDX6 PREP PREPL PRF1 PRKAA1 PRKACA PRKAG1 PRKAR2A PRKAR2B PRKCI PRKDC PRMT1 PRMT3 PRMT5 PROS1 PRP4K PRPF19 PRPF4 PRPF8 PRPS1 PRPS2 PRPSAP1 PRPSAP2 PRSS1 PRSS23 PRSS3 PSAP PSMA3 PSMA5 PSMA8 PSMC1 PSMC2 PSMC3 PSMC4 PSMC5 PSMC6 PSMD1 PSMD10 PSMD11 PSMD12 PSMD13 PSMD14 PSMD2 PSMD3 PSMD4 PSMD6 PSMD8 PSME2 PSME3 PSME4 PSMF1 PSMG1 PSMG2 PSPC1 PTBP1 PTER PTGES3 PTGR1 PTK7 PTPN11 PTPN23 PTPRK PUF60 PXDN PYCR3 PYGB PYGL PZP QARS1 QDPR QSOX1 QSOX2 QTRT2 RAB10 RAB11FIP5 RAB13 RAB15 RAB1A RAB1B RAB21 RAB3GAP2 RAB5C RAB7A RAB8A RABGAP1 RABGGTA RABGGTB RAC2 RACK1 RAD50 RADX RAE1 RAN RANBP1 RANBP10 RANBP2 RANBP6 RANBP9 RANGAP1 RAP1B RAP1GDS1 RARS1 RAVER1 RBBP4 RBBP5 RBBP7 RBM15 RBM26 RBSN RCC1 RCC2 RECQL REPS1 RHOA RHOB RHOC RHOG RMND5A RNASE3 RNASEH2A RNH1 RNPEP RO60 ROCK1 ROCK2 RPA1 RPA2 RPAP1 RPAP3 RPL10 RPL10A RPL11 RPL12 RPL13 RPL13A RPL14 RPL15 RPL18 RPL18A RPL19 RPL21 RPL22 RPL23 RPL23A RPL28 RPL3 RPL30 RPL38 RPL4 RPL5 RPL7 RPL7A RPLP0 RPLP1 RPP30 RPP40 RPS10 RPS11 RPS12 RPS14 RPS15A RPS16 RPS17 RPS18 RPS2 RPS20 RPS21 RPS23 RPS26 RPS27 RPS27A RPS3 RPS3A RPS4X RPS5 RPS6 RPS6KA3 RPS9 RPSA RRAGD RRM1 RRM2 RRP9 RTCA RTCB RUFY1 RUVBL1 RUVBL2 SAA4 SAAL1 SAE1 SAFB SAFB2 SAR1A SAR1B SARS1 SART1 SBDS SCFD1 SCRIB SCRN1 SCUBE3 SDF4 SDHA SDSL SEC13 SEC16A SEC23B SEC23IP SEC24B SEC24C SEC24D SEC31A SEH1L SELENOP SEMA3A SEMA3D SEPSECS SEPTIN11 SEPTIN2 SEPTIN7 SEPTIN8 SEPTIN9 SERBP1 SERPINA1 SERPINA10 SERPINA11 SERPINA3 SERPINA4 SERPINA5 SERPINC1 SERPIND1 SERPINE1 SERPINE2 SERPINF2 SERPING1 SF1 SF3A1 SF3A2 SF3A3 SF3B1 SF3B2 SF3B3 SFPQ SFRP1 SH3GL1 SH3GLB1 SH3GLB2 SHMT1 SHMT2 SIRT2 SKIC2 SKIC3 SKIC8 SLIT2 SLK SMARCA4 SMARCC1 SMARCC2 SMARCD2 SMARCE1 SMC2 SMC4 SMOC1 SMS SMU1 SND1 SNRNP200 SNRNP40 SNRPA1 SNRPB SNRPD2 SNRPF SNU13 SNX2 SNX9 SORD SP3 SPAG9 SPP2 SPTAN1 SPTBN1 SRGAP2 SRM SRP14 SRP54 SRP68 SRP72 SRPK1 SRPK2 SRRM1 SRRM2 SRRT SRSF2 SSB SSRP1 STAB2 STAT1 STC1 STC2 STIP1 STOML2 STRAP STRN STRN3 STUB1 STXBP2 SUCLG1 SUCLG2 SUGT1 SULT1A1 SUPT16H SUPT5H SUSD5 SWAP70 SYMPK SYNCRIP SYNE1 SYTL4 TAB1 TAF15 TAGLN2 TALDO1 TARDBP TARS1 TBC1D13 TBCB TBCD TBCE TCERG1 TCP1 TES TF TFPI TFPI2 TGFB1 TGFBI THBS1 THBS2 THOC3 THOP1 THRAP3 TIGAR TIMM50 TIMP1 TIMP2 TIMP3 TINCR TJP1 TKT TLE3 TLE4 TLN1 TLN2 TNC TNPO1 TNPO3 TOMM34 TOMM70 TOP1 TPI1 TPP1 TPP2 TPR TRAP1 TRIM25 TRIM28 TRIP13 TRIP4 TRMT1 TRMT6 TRMT61A TSKU TSLIG3A TSLIG3B TTC38 TTC5 TTLL12 TTN TTR TUBA1A TUBA1B TUBA1C TUBA4A TUBA8 TUBAL3 TUBB TUBB1 TUBB2A TUBB2B TUBB3 TUBB4A TUBB4B TUBB6 TUBB8 TUBG1 TUBGCP2 TUBGCP3 TXNDC16 TXNL1 U2AF2 UAP1 UBA1 UBA2 UBA3 UBA5 UBA6 UBE2D3 UBE2M UBE2O UBE2Z UBE3C UBE4A UBR4 UBXN1 UCHL1 UCHL3 UCHL5 UFL1 UGDH UMPS UNC45A UPF1 UPP1 UROD USO1 USP10 USP11 USP14 USP15 USP24 USP39 USP5 USP7 USP9X UXS1 VARS1 VAT1 VAV2 VCP VEZT VIRMA VPS29 VPS35 VPS45 VTA1 VTN VWF WASF1 WDR1 WDR12 WDR26 WDR33 WDR41 WDR43 WDR45B WDR47 WDR59 WDR62 WDR77 WDR82 WDR91 WIF1 WNK1 WRAP53 XPNPEP1 XPO1 XPO4 XPO5 XPO7 XPOT XRCC5 XRCC6 XRN1 XRN2 YARS1 YBX1 YKT6 YWHAB YWHAE YWHAG YWHAH YWHAQ YWHAZ ZC3H12D ZC3HAV1 ZFR ZNF646 ZNF746 ZNF768 ZPR1 ZW10 ZWILCH ZYX
